Paper: PMC7200652
Gene lists read by software from the paper's tables and supplementary files (Rummagene). Names were converted to human gene symbols, whatever the organism studied; row order is not kept.

Column: 41408_2020_313_MOESM1_ESM.docx-0-NARASIMHA_Lymphoid_Panel_25
Caption: assembly where an incomplete semi-Y adapter is attached to each end of cDNA (Fig. **1**)  Supplemental Methods
Genes (25): ABL1, ABL2, CRLF1, CRLF2, CSF1R, DUX4, EBF1, EPOR, ETV6, FGFR1, IKZF1, IL2RB, JAK2, KMT2A, MEF2D, NTRK3, NUP214, NUP98, P2RY8, PAX5, PDGFRA, PDGFRB, RUNX1, TCF3, ZNF384

Column: 41408_2020_313_MOESM1_ESM.docx-0-NARASIMHA_Myeloid_Panel_28
Caption: assembly where an incomplete semi-Y adapter is attached to each end of cDNA (Fig. **1**)  Supplemental Methods
Genes (27): ABL1, ABL2, AFF1, ALK, CREBBP, CSF1R, ERG, ETV6, FGFR1, GLIS2, IKZF3, JAK2, KAT6A, KMT2A, MECOM, MLLT10, MLLT3, MRTFA, MYH11, NTRK3, NUP214, NUP98, PAX5, PICALM, PML, RUNX1, RUNX1T1
